Source: Rummagene, which extracts columns of genes from supplementary tables. Genes are given as human symbols even where the study used another organism, and not in the table's order.

Genes (108): ABHD17C, ABO, ADK, AGT, APOLD1, ARHGAP42, ATG7, ATP2B1, BANK1, C16orf90, C1GALT1, CABCOCO1, CACNA1D, CACNB2, CAND1, CDKAL1, CDKL1, CHMP1A, CMIP, CSK, CYP11B2, DBH, DIP2B, DPEP1, EBF1, EBF2, ENPEP, EXD1, FAM193A, FBN2, FHL5, FOXP2, FTO, FURIN, GIP, GML, GRIFIN, GTF2B, GUCY1A1, H1-6, H4C3, HAUS8, HIC1, HIVEP3, HRCT1, HSD17B12, INPP5A, INSR, JPH2, KAT2B, KCNK3, KDM2B, LCORL, LSP1, MAP2K5, MECOM, MRAP, MRAS, MUC13, NAA38, NAA60, NBN, NGF, NOS3, NPR1, NT5C2, ODAD3, OVOL1, PCDH18, PDILT, PLCB1, PLCE1, PLEKHG1, POM121C, PPP1R1C, PRDM6, PRKAG2, PRKD3, PTEN, PTPRJ, RAD51B, RGL3, RRP1B, RYK, SEPTIN9, SH2B3, SIK2, SLC4A10, SLC7A1, SLC9B1, SNRNP70, SOX6, SOX7, SPAAR, SVEP1, SWAP70, TERT, THADA, UBN1, UMOD, VDR, WNT2B, WNT3A, WT1, ZBTB46, ZC3HC1, ZNF689, ZZEF1
Column: Data_Sheet_5.CSV--CASZ1

Genes (147): ABCA1, ABO, ACP2, ACTB, ADH4, ADRB1, AFF1, AKR1C4, AKR1C8, ALDH1A2, ANGPTL4, ANKZF1, APOB, APOC1, APOE, APOH, ARID1A, ARL15, ARMC2, BACE1, BANP, BCL2L11, BDNF, BMAL1, BOLA1, BPTF, BUD23, CBFA2T2, CCDC92, CCND2, CD300LG, CDKAL1, CDPF1, CMIP, COBLL1, CRTAC1, CYP26A1, DDX17, DIAPH1, DMGDH, DNAH10, DNAJC4, EMILIN2, EYA2, FADS2, FAM13A, FEN1, FGF21, FKBP2, FUT1, GAB2, GADD45G, GALNT2, GAS6, GCK, GCKR, GLB1L, GPR180, GRB2, HAX1, HGFAC, HNRNPK, HPN, HSPA4, IDE, INPP5A, INSR, JMJD1C, KAT8, KDELR3, LCORL, LIPC, LKAAEAR1, LPL, MAFF, MAP2K7, MARK4, MCUB, MET, MLXIPL, MPHOSPH9, MYRF, NAT2, NFAT5, NPC1, NR1H3, NTAN1, OPRL1, PCCB, PCSK6, PDE3B, PDXDC1, PEMT, PEPD, PGS1, PINX1, PLA2G12B, PLA2G6, PMFBP1, PPARA, PPARG, PRSS8, R3HDM2, RBMS2, RFLNA, RGS12, RGS19, RIC8B, RNF214, RRN3, RSPO3, SEC16A, SIGLEC1, SIK3, SLC16A9, SLC18A1, SLC2A2, SLCO1B1, SNX10, SNX11, SNX13, SOX7, SSBP3, STAT3, STX1A, SUGP1, SV2A, TGFBR3L, TLCD2, TM6SF2, TMEM258, TNFAIP8, TNFSF12, TNFSF12-TNFSF13, TNFSF13, USP1, USP3, VCAN, VEGFA, VEGFB, VIL1, VMP1, VWA7, WDR81, ZNF280D, ZNF579, ZPR1
Column: Data_Sheet_6.CSV--ASAP3

Paper: PMC10881685
